Paper: PMC13587065
Gene lists read by software from the paper's tables and supplementary files (Rummagene). Names were converted to human gene symbols, whatever the organism studied; row order is not kept.

Column: mmc3.xlsx-Supplemental_Table_1-gene; mmc3.xlsx-Supplemental_Table_1-symbol
Genes (53): ELAVL4, ZNF254, S100A6, SYT1, ZNF630, NLRP2, CRYZ, SPOCK1, DNAJA4, SLITRK4, ANPEP, ACOT2, ANKRD7, PPP1R3B, SOHLH2, NAT2, IAH1, ZNF283, ZNF667, PPCS, NHLH2, CCDC152, CEBPZOS, NSMCE3, ARMCX4, RFX6, ZNF311, PCDHB15, ZNF404, MID1IP1, TMEM158, VAT1L, CCDC169, THUMPD3, ZNF22, ZNF37A, ALPK3, GPRC5C, TXNRD2, UNC5A, IRAK1, PSMD10, ZNF619, COMT, B3GALNT1, TYW3, QNG1, DLK1, ZNF471, FILIP1L, FGB, ARMCX1, CCDC125

Column: mmc3.xlsx-Supplemental_Table_2-gene; mmc3.xlsx-Supplemental_Table_2-symbol
Genes (100): CEBPZOS, CPXM2, AKR1D1, APOA2, EGF, PCSK6, BAALC, DNAJA4, KCND2, ALB, TOP2A, AKR1C2, SOX21, APOB, CEP55, HMMR, S100A6, ASGR1, ZNF619, UNC5C, PTPRR, CPE, CDC20, PLG, B3GNT3, CDH12, ARHGAP23, KNG1, SPTLC3, ANGPTL3, ADGRD1, IQGAP3, F10, RFX6, SLC10A4, SLITRK4, KIT, CUBN, AMBP, FKBP5, GPC4, GATA2, UNC13D, LIN7A, BIRC5, ARMCX1, A2M, BEX5, CDH5, LY75, TLR4, ZNF630, TF, MFAP5, FOXM1, SHCBP1, SMPDL3B, AGT, ZNF737, FAM163A, ADGRG2, MS4A8, MKI67, PRR11, RND2, NCAPG, TACSTD2, QNG1, ALPK3, CDHR3, CCDC125, ARNT2, TSC22D3, PECAM1, CPM, FMOD, PPCS, TMC3, DPP7, C3, SLITRK2, ST6GALNAC3, PHETA2, COL14A1, C20orf204, FLI1, KIF4A, FGB, CCNA1, CCNB2, ADGRL2, APOM, FGG, MXRA5, KIF11, TACC3, TSPYL5, GHR, IAH1, NFIB
